Paper: PMC9020135 (part 1 of 2)
Gene lists read by software from the paper's tables and supplementary files (Rummagene). Names were converted to human gene symbols, whatever the organism studied; row order is not kept.

Column: mmc2.xlsx-Supplemental_Table_2B-Unnamed_1
Caption: Supplemental Table S2
Genes (499): DNAH10, MS4A1, RAD51C, LPGAT1, EEF1A2, PGGHG, COL12A1, PKP4, MICAL1, FCHSD1, CTNNA1, SBNO1, SANBR, FKBP9, FAF1, TFDP2, MEIOSIN, ATP1A4, AP5B1, IPO7, HSPB1, SLC35D4, TMEM214, CKAP2L, VDAC2, PCED1A, UBXN6, ZFP90, ZNF703, CUL5, AAR2, CAPRIN1, ELP1, SYNPR, PLEKHG1, NOC2L, BRD7, ACACB, RPA1, CREBBP, CCDC40, TDRD3, SEPTIN7, TNRC6A, CLDN11, CEBPG, CAD, IDUA, RFTN1, PRKAR1A, HSPH1, ITPR1, SYTL2, BRD3, PAXIP1, ZNF618, RFC4, NIBAN2, RRP12, GOLGB1, ARHGAP15, RGS10, GALE, MINDY2, MTA1, PBRM1, ZNF561, BCLAF1, GORASP2, UCK2, SLC60A2, NPLOC4, PPP1R1B, MATN2, LMX1B, NR4A1, FCSK, CRLS1, RBBP9, RPS10, MRM2, SNU13, POLR3B, GABPB1, MON2, TEAD1, IL16, GATA3, DDX5, PIN4, PDLIM4, CDK19, APBB1, MUTYH, COX10, ABCA4, HINT3, WWP1, SMYD2, FLT1, CENATAC, EDEM3, MED12L, NQO1, SLC35E2B, DDX21, DCUN1D1, HELZ2, SLC25A33, PARP10, ZMYM2, SMARCC2, SKP2, DYNC2I1, TMOD2, ACTG1, XRRA1, UBR3, PTPRN2, TBC1D8, GFRA1, GRB14, AMPH, ZNF420, ATXN2L, SCRN3, C1orf105, NFKBIZ, TNFAIP2, CXCL17, DLX1, TMEM134, FKBP10, MITF, ABCA12, RPRD1B, ARFIP2, UROD, USP10, KIAA1328, HDDC3, RNFT2, ITPRID2, POSTN, RAP1GAP2, PYGO2, PPP1R21, HIP1R, RPL7L1, GALNT8, ADO, PHACTR4, TLR3, WDR82, DIAPH1, FMO1, SV2B, PTPRE, KHDRBS1, OSBP, EXOC5, CAPZA1, CCDC9, INTS6, EEIG2, ZMYM4, FZD5, CDC34, TBC1D17, AP1S1, EML3, NR2C2, CEP250, FBLIM1, ZNF717, MFSD2A, ZNF740, MYADM, TSTD1, PHF1, CDK16, EPS8L2, H2AJ, RAD23B, ERMP1, ALDOA, AKR1B1, PPP2R5A, CSNK1D, SULF1, PRICKLE1, ERBB2, ESM1, ACIN1, MDGA2, ARHGAP8, GMDS, MOAP1, COCH, NDUFA12, PAAF1, SYT1, RPL28, PDIA4, FERMT2, CFAP410, FCF1, TSPAN6, ZKSCAN7, ELF2, FGFR1, ATAT1, FHL3, KAT8, YWHAE, ANO1, YTHDC1, HMGCR, MFN1, LMNA, TMEM63B, SUN2, BEAN1, IFT122, IQGAP2, FZD6, ODAD4, PAWR, SPOPL, GABRD, GFRA3, ST3GAL2, PRSS8, AXIN1, PLCB3, HSPE1, BTG3, MRPS7, SAT2, INPP5K, FXR1, PMVK, NAPA, PIP, EMC4, AKAP9, CDV3, ENPP1, PTPRF, GPRC5B, SULF2, TBC1D15, LRRC59, ZNF418, STEAP3, FAM217B, RACK1, ARRB2, LMCD1, SLC10A3, RO60, GUCY1A2, RNF167, STAM, ECHDC3, RIDA, CXCL16, ASPH, BRD9, EXOC7, NABP2, IFT57, STOML1, AFF1, PLEKHA7, ZBTB7B, LUZP2, AATF, OSBPL8, FHL2, FOXP2, GCLM, CYTH2, PHF8, ISOC2, POP1, OCIAD1, RANBP2, PPP2R2A, KCTD3, CNTROB, PTPN13, NHERF1, STRN, APEH, MAP1LC3A, CYP20A1, HNRNPA2B1, RAB14, ATP9A, CNTN4, EMP2, NME6, FBLN7, PPP4C, FKBP2, SRCIN1, MED21, GNPTAB, SLC25A43, PDS5B, FAM227A, DPH1, LARP1B, IL32, ZNF254, EDC4, TBC1D14, RRBP1, MTHFD1, ZNF449, THOP1, ADIPOR2, TRIM14, STK39, ENSA, PCDH1, CRISPLD1, SERINC2, HUNK, LPIN1, DUS1L, FLAD1, SREBF1, ICAM2, ANP32B, HSPA1B, CTTNBP2NL, RAB13, PHACTR1, TJP2, RARRES1, AGPS, CAP1, SYNCRIP, CDH3, MELTF, MPHOSPH8, EPRS1, GPC5, HDGF, PTPN23, HAAO, KIAA1671, EPS15, PPP1R2, NADK2, HUWE1, ZFP1, SOX10, EPB41L1, NCOR2, PAPSS2, FAM91A1, SLC35A5, PLEKHG3, NAF1, IQCN, TLCD1, VRK1, MYO9B, MED16, IL27RA, SDSL, CEP55, FMNL2, TADA1, ADAMTS16, CCNL2, KAT7, ANAPC15, KIAA1217, PLCD1, SHC1, TP53I3, HSDL2, TMEM266, GPRC5C, SRGAP2, FAM120A, MED25, RBM11, DNAAF5, TNFRSF12A, ZNF79, QDPR, WWTR1, EXOC3L1, AAMP, ABAT, ACOT9, C1orf122, SLK, RAP1GAP, MRRF, CEP76, CLEC11A, ARL8A, BTBD6, HMG20A, GRIA4, RAD51B, AHCYL1, SLC12A7, DTWD2, LANCL1, CNN3, POC1B, GRIPAP1, CREB3L2, MRPL28, TSEN34, CEP120, NQO2, PARVG, MAK, SHANK2, MAML3, NEU3, CSNK1E, CDK5RAP2, ARFGAP1, CHRDL1, MED1, XPNPEP1, COMMD6, CTDSPL, ZDHHC14, DDX10, EPN3, ALOX5, GDAP2, FKBP4, DDX42, SLC35F3, MARCHF9, ENOX1, SMG5, RABEP1, CPE, AP2A2, MPP3, WWC3, RUBCNL, PPM1F, RPRD1A, RIPK1, SDF2L1, IFIT5, EIF4G2, GGTA1, OGA, ZFP82, KDM1A, MAP4, FADD, RHBDD2, FBXL8, DPM3, SH3PXD2A, PLAA, DNM1, SURF4, CALM1, TTC5, HMGN1, TNS4, E4F1, SEC16A, MGLL, KCTD9, ZNF337, PPP4R3B, NUDT4, TM2D2, CCDC66, TRMT10B, TRMT6, MAP2K1, PLEKHA6, ZNF513, SH2D4A, ABI3, NEDD4L, ANKRD1, IRF3, DHRSX, CARD14, TCF4

Column: mmc2.xlsx-Supplemental_Table_2B-Unnamed_2
Caption: Supplemental Table S2
Genes (500): MAP4, CCDC9, MED12L, KIAA1217, CDV3, MPHOSPH8, SKP2, PPP1R2, PAPSS2, HMGN1, CTNNA1, MAP2K1, LUZP2, TBC1D17, MPP3, EDEM3, PHF1, ZBTB7B, C1orf122, OCIAD1, DPH1, CEP76, HELZ2, RACK1, SPOPL, PYGO2, INPP5K, SYNPR, CDH3, SLC60A2, MED16, ITPRID2, CNTROB, HUWE1, STOML1, NPLOC4, MAML3, POLR3B, FKBP2, TSPAN6, ENOX1, SERINC2, EML3, FHL3, FBLIM1, MTA1, FCHSD1, DDX21, MRPL28, USP10, GNPTAB, NEU3, SDSL, MRPS7, SNU13, MON2, RAD51C, GOLGB1, MOAP1, PDS5B, TNS4, DNAAF5, BRD7, MFN1, BRD9, VDAC2, ISOC2, SBNO1, DDX42, PTPRN2, EEIG2, LMX1B, CCDC40, RUBCNL, FHL2, RAB13, IL32, ABI3, RPS10, DHRSX, ZFP90, CAD, ZNF254, SRGAP2, KCTD9, PRICKLE1, HAAO, MYADM, CFAP410, CAPRIN1, CTTNBP2NL, TMEM63B, SEPTIN7, RAD51B, ENPP1, ZFP1, PTPRE, TBC1D8, GDAP2, WWTR1, CDC34, SLC10A3, HDGF, SANBR, FKBP10, CSNK1E, PLAA, ANO1, GCLM, SMG5, PPP2R5A, SREBF1, CNN3, ACIN1, PAXIP1, GRB14, PIP, FXR1, CREB3L2, STEAP3, FZD6, AAR2, AAMP, LPIN1, ZNF561, IPO7, NHERF1, TJP2, PHF8, PHACTR4, VRK1, FERMT2, PPP2R2A, PTPN23, MEIOSIN, SH3PXD2A, PLEKHG1, UBR3, NQO1, MAP1LC3A, ACTG1, BEAN1, ELF2, IRF3, MITF, NR4A1, KAT8, ERBB2, TFDP2, APEH, HNRNPA2B1, RO60, MDGA2, ZNF618, IDUA, HDDC3, ZNF740, PTPRF, SYNCRIP, SULF1, FAM217B, TRMT10B, WDR82, TLCD1, SUN2, IFIT5, OGA, ABCA12, EDC4, FAF1, GORASP2, SOX10, PPP4R3B, SLC35A5, ZNF703, EMC4, RPL28, C1orf105, BRD3, IL16, ZMYM4, QDPR, PKP4, ALOX5, ZNF513, PARP10, ARFIP2, SRCIN1, PARVG, ABAT, DYNC2I1, CUL5, ZNF717, PGGHG, THOP1, LANCL1, HSPA1B, ARL8A, SDF2L1, SLC35E2B, NABP2, CYTH2, CAPZA1, PPP1R21, PPP4C, AP5B1, MED25, MICAL1, SHANK2, YWHAE, SHC1, ZNF337, SH2D4A, FAM91A1, AXIN1, RPL7L1, RAD23B, IFT57, DNAH10, POC1B, NOC2L, GPRC5B, INTS6, FOXP2, POP1, ZNF79, KHDRBS1, GRIA4, EXOC3L1, SLC25A43, GFRA1, MUTYH, BTBD6, TMOD2, EEF1A2, ARRB2, NAPA, TNFRSF12A, XRRA1, GUCY1A2, CRISPLD1, PLEKHA7, TP53I3, TBC1D15, FMO1, ABCA4, ACOT9, LPGAT1, MED1, ATP1A4, PRKAR1A, HINT3, PDLIM4, HSPE1, PDIA4, ADAMTS16, CNTN4, PLCB3, AKAP9, PRSS8, PAWR, CHRDL1, EXOC5, SLC12A7, EPS8L2, WWC3, ODAD4, ANP32B, WWP1, FCSK, CRLS1, GALE, SMYD2, ICAM2, DLX1, PCED1A, LMCD1, HSPH1, CXCL16, DCUN1D1, ANAPC15, SMARCC2, KIAA1671, ADIPOR2, NCOR2, AHCYL1, KDM1A, NADK2, ZNF449, TADA1, GABRD, COMMD6, RAB14, RRBP1, SLC35D4, CEBPG, RHBDD2, SAT2, RNF167, OSBPL8, ZKSCAN7, ELP1, COL12A1, DPM3, PLEKHA6, GATA3, AP1S1, CLEC11A, SURF4, CAP1, SYT1, DDX5, CYP20A1, TM2D2, ADO, SCRN3, DIAPH1, TRMT6, ACACB, CXCL17, DDX10, YTHDC1, BCLAF1, TSEN34, RAP1GAP2, RANBP2, NQO2, E4F1, EIF4G2, EPS15, IL27RA, STK39, POSTN, HSPB1, DUS1L, IQCN, RFTN1, EPB41L1, BTG3, NR2C2, STAM, MFSD2A, SLC25A33, RAP1GAP, EPRS1, PHACTR1, CDK5RAP2, MGLL, FCF1, SV2B, GPRC5C, ZDHHC14, COCH, ZFP82, RBBP9, XPNPEP1, MRRF, MATN2, CEP55, RPRD1A, MTHFD1, TMEM134, ST3GAL2, TMEM214, PAAF1, UCK2, MARCHF9, ITPR1, UBXN6, FLAD1, PPP1R1B, RPA1, ZMYM2, SLC35F3, PBRM1, MED21, CKAP2L, ESM1, ERMP1, HIP1R, EXOC7, AFF1, CDK16, ARFGAP1, GRIPAP1, LARP1B, NAF1, LRRC59, CCDC66, IQGAP2, TNRC6A, ZNF420, CREBBP, CARD14, IFT122, PLEKHG3, CLDN11, GFRA3, CENATAC, ATAT1, SYTL2, FKBP9, MAK, ECHDC3, UROD, RRP12, CDK19, GALNT8, RGS10, NIBAN2, KIAA1328, TRIM14, NME6, CEP250, CEP120, FLT1, RFC4, TTC5, GMDS, SEC16A, LMNA, FAM120A, MAP3K20, NDUFA12, AMPH, DTWD2, PPM1F, MS4A1, CSNK1D, EPN3, MYO9B, ARHGAP8, NFKBIZ, RNFT2, AATF, H2AJ, SULF2, OSBP, CTDSPL, ARHGAP15, FZD5, HMG20A, GABPB1, PTPN13, KCTD3, HUNK, ALDOA, ATP9A, APBB1, COX10, RIDA, FMNL2, STRN, MRM2, CCNL2, AP2A2, PCDH1, TDRD3, TEAD1, KAT7, ANKRD1, RPRD1B, PIN4, CPE, PMVK, AKR1B1, RBM11, FKBP4, NUDT4, FGFR1, TSTD1, MINDY2, ATXN2L, FAM227A, TLR3, SLK, RIPK1, ASPH, NEDD4L, MELTF, CALM1, PLCD1, TBC1D14, GGTA1, TMEM266, EMP2, AGPS, ZNF418, HSDL2, FBLN7, FBXL8, RARRES1, HMGCR, ENSA, TNFAIP2, FADD, GPC5, TCF4, DNM1, RABEP1

Column: mmc2.xlsx-Supplemental_Table_2D-Unnamed_1
Caption: Supplemental Table S2
Genes (662): DNMT3A, MICALL2, VWF, ANKRD28, GSTA4, WDR59, APBB3, GCHFR, C2orf72, ANKH, SUN1, S100A16, ITPR2, RNF213, CNGB3, AIG1, MGAT3, PAX5, PTPRZ1, FAM222A, SPATA17, RIPOR1, KCNAB1, SNRNP200, PHLDB1, ADK, CTPS2, BGN, RIPK1, PLEKHG4B, GCFC2, RNASEH2B, CD160, FBXO24, CENPN, BAG2, PARP8, RNF225, PCF11, DLGAP4, EDC3, NDUFAF2, LHFPL3, SCIMP, MOSMO, ZBTB44, FXR1, BMPR2, ASTN2, SCD, ADGRD2, TERF1, PTMS, DGKI, BACE1, SFT2D3, ANKRD23, HECTD2, NDUFC1, LRP5, SNRPD3, FZD10, SMIM30, GALNS, PACS2, FNDC3B, AGO3, SMUG1, LRRC41, MRPS25, GDPD1, LMF1, RAD9A, TMEM258, PSMG1, DNAH14, USP53, GPR68, YBX2, NKIRAS1, FOXC1, MTX1, SLC35G1, ICMT, LGI4, RADIL, POGLUT1, PTCHD1, FLAD1, TRIM38, DYNLRB1, GNG5, RBM46, VSTM2L, RUNX1, MTMR1, TTLL7, WWC1, ZNF91, ZNF195, FOXO1, YPEL4, LST1, PRDM10, PUS1, MSLN, RGL4, ARFGEF3, UBQLN2, CCDC137, FOSB, COPG1, MESP2, STK25, PRIM2, ARMC9, MYO5C, CAMK4, PLAGL2, LYRM4, SUZ12, TRA2B, SPCS2, KRT7, CDH11, MLLT1, GRM7, CTNNB1, CA12, GLB1, YPEL3, TUFT1, SLC19A2, CLPTM1L, RAB25, GGA1, ZNRF1, SOBP, RASL12, RPL6, GLRX, ATP1B1, NCKAP5, DLG5, CDH23, NAALAD2, ARHGEF2, FBXO7, PHACTR3, BLTP3B, PRPF38A, USF2, SCMH1, HHIPL1, ST6GALNAC5, CDC42EP3, DNAH10, IRF4, KCNC4, DNAJC17, RABL6, ADAM22, PSMD1, PRKN, GNB1L, BCL2L11, C4orf33, ZNF687, ZNF850, ZC3H4, ZNF800, TBC1D7, GLS, SDR42E1, ADORA1, TMEM209, MCF2L, SEC61A1, RAET1E, HSPA4L, CTXN1, SENP5, ERI3, CPT1A, PDE3A, MTERF2, HNRNPM, GPSM1, DAP3, NAP1L3, POLR2G, GRIP2, TMEM244, GARNL3, VAV3, NOXA1, C2CD2L, FBXW8, SHC4, KNSTRN, KIF26B, ATP2C1, PRR15L, SNX29, TNK2, SBNO1, STRN4, GABRR2, STAMBP, KHNYN, NAV1, LTBP2, HOXA3, TNRC18, CAPN8, ATPAF2, KCNJ3, FAM234B, NEK3, PCED1A, SLC44A2, CLK3, PPP1R10, ITGB5, MARCKS, TBL1XR1, GEMIN8, SERPINA6, SIK2, LMO3, TLX1, PSMG4, SNORC, PYROXD2, UBE2E2, NBPF3, PKMYT1, EPHB1, RPP30, STC1, PIN1, MROH1, SYNC, EZR, TRAF1, MIDN, NUDT6, CNOT3, PCK2, TSPAN16, ANKRD17, GPR155, INHA, SLC26A7, GLUL, SLC16A2, FCHO2, ZBTB4, SPIN3, SEMA4C, SGSM1, YBX3, CD46, FBXO3, ITGB3BP, DOCK6, FAM120A, E2F5, KIDINS220, MMP24, RMND1, ASAP1, HSBP1L1, PIDD1, CASP8AP2, HPSE2, CAB39, PES1, NAP1L4, SCARA5, TGM4, CHKA, DRC9, PPARA, SYNGR1, RNF135, MED27, DHDDS, LTBP1, KCNIP2, SRRM1, LRRFIP1, DSC3, RGCC, ENO4, ZNF696, PPP4R3A, TUBA3D, PLPPR4, SOD2, LRIG1, JMJD6, SMYD3, CDC14A, CSAD, SIN3B, SHISA3, ADAMTS4, CBR4, ZNF385C, FIGNL1, GSTO2, OXNAD1, BCR, DTX4, SVIL, SEPTIN5, VASH1, IFI44, PLEKHA8, ZNF469, KLHL24, KDM4A, CHD9, CDH3, CORO6, PXN, SNAP91, DDX56, KLF13, TRPS1, ESR1, ZNF273, L3HYPDH, ZBTB45, HDAC5, DLD, PGS1, PTPRT, MUC4, CDC42BPB, PCNX4, EEIG1, RNF44, UBE2Q2, CCDC170, MRPL39, NCKAP1L, DPM1, HAT1, TMEM120B, MLPH, CLSTN1, RUBCN, PPHLN1, PTPRK, CAST, CBX3, PTRH2, YWHAH, CDK13, OBSL1, ST8SIA1, FAR2, N4BP2L2, TBC1D1, HVCN1, NTRK3, MECP2, ADD2, SRBD1, ZSCAN22, BPGM, RBMS1, CSTPP1, SIRT5, SGCD, TMPO, GALK1, CHLSN, WDR13, FBXL4, ZNF678, DAAM2, ELP2, CCDC30, ZNF234, PHLDA2, TGIF1, MMP14, CCDC85C, ZCCHC2, IL3RA, HSPA8, ZHX2, PKP4, ZNF618, HAPLN1, RCOR3, CANX, HIRA, HOMEZ, SEPTIN7, SMIM8, CAPS2, RGMB, TRIB2, ABI1, KHDRBS1, OVOL2, SLC24A1, SLC25A38, ADAMTSL4, TMED7-TICAM2, TBC1D2, ZNF302, SHANK2, ARMCX4, ACP6, THEMIS, ZNF274, ANKRD11, OPRD1, TNFRSF18, CDC42EP1, ARMC8, SEC61A2, NDRG3, ELAVL1, ADM5, VPS26C, BCL2L2, ELMOD2, SETD7, COL7A1, AKAP19, ALOX5, CYP2R1, SEC23IP, MAPKAPK5, SACK1H, CA14, IMPDH1, MAP2K2, ACADSB, ZNF579, RALGPS1, ASB14, ISLR2, FBXL16, ADCY3, RILPL1, GATA3, HGSNAT, IGFBP5, BTBD7, NDUFB3, BMPR1B, PHC2, CCNB3, IFNLR1, MPP3, ADIRF, CDV3, ANO1, ZBTB38, GDI2, MCRIP1, FOXK1, ZNF324B, ADAMTS2, LDLRAD3, CCDC39, ID4, MYO1D, UFC1, PABIR3, ARPC5L, KCTD12, GRIA4, FZD1, PIGF, RMDN3, SOCS5, PIGL, RERE, UBAP2L, KDM4B, TESMIN, EEFSEC, ARFIP1, FBXW11, PCBD2, KATNB1, SERPINA1, RPAP2, BDH1, STX4, TUBGCP2, CCDC57, B3GALT6, ABCC6, NUBP1, ELF1, UTRN, IQCB1, CIC, HNRNPH3, SLMAP, ARHGAP12, ZEB1, KLHL22, CARS2, TMEM116, STUM, MRTFB, SNCG, BOD1, C3orf70, HPN, TNPO1, PRKCA, PDLIM7, MDH1, YWHAZ, TCHP, MIB2, VPS51, SNED1, RNF40, ARHGAP32, GCC1, CNTRL, TBC1D10B, DNM3, ASPH, MBNL1, DZIP1, TTC19, SLC9C1, RCN2, PPWD1, SERHL2, RASA2, TFAP2B, PRKAB1, ANO3, BTG3, GRAMD1A, NOL7, C1GALT1, GALNT10, URI1, HS3ST1, GIGYF2, RABGAP1L, ZNF267, ARPC1A, BRD3, CHRDL1, KRT86, GAREM2, ZNF12, VTCN1, CCL5, ATXN10, XRCC5, RPRD1B, SLC25A4, FRMD1, PPP3CA, HNRNPC, NOPCHAP1, SREK1, ST6GALNAC2, BZW2, HDLBP, PHYKPL, SRRM3, FBXL7, LYNX1, CCDC59, MAP2K3, CEMIP2, PLXDC1, DERL1, CCDC146, UBN2, GUK1, TMEM63A, LHFPL6, FZD8, PPP2R2A, RBBP5, RUNX2, HEXIM2, PPARG, ZNF213, ZNF287, DIPK1B, TAGLN2, APPL2, NHS, THSD7A, ZNF334, PTPRU, PRRX1, HIC1, ZNF83, CEL, GABRP, PDZRN3, LCLAT1, MCMBP, DDHD2, PDPK1, ARID1A, RANGAP1, SPC25, ALDH3B1, MAGI2, GNPTG, PDE8A, KLHDC2, LDB2, SKIC3, NT5E, ZNF707, TSHZ2, SAMD12, OGT, TTBK2, NOL8, SCARF2, SLC25A13, DNAJB13, MPHOSPH9, MMP23B, STAC2, ERRFI1, CTPS1, CPNE2, FGFR2, ACLY, DTWD1, UBR5, FEZ2, TSPAN11, TLL2, ETS2, SLC35A3, RNF144B, NUAK1, CCZ1B, MTRR, RELT, RIC8B, PRR7, EGLN3, RELCH, PIP5K1C, PTCH1

Column: mmc2.xlsx-Supplemental_Table_2D-Unnamed_2
Caption: Supplemental Table S2
Genes (660): COPG1, SCD, ITGB3BP, SLMAP, GALNT10, DAP3, GRIP2, YWHAH, EPHB1, RGMB, RPL6, SOBP, NTRK3, EDC3, TMEM244, ST6GALNAC5, CTPS1, CCDC146, TLX1, SYNC, VWF, CDH23, SMIM8, MDH1, GARNL3, BTG3, CNGB3, FBXO3, STRN4, ZNF267, SPCS2, SEMA4C, MMP24, OVOL2, HPSE2, DNAJB13, SNRPD3, KNSTRN, DYNLRB1, PLAGL2, GCFC2, GLB1, CHRDL1, TLL2, PTRH2, STAMBP, ZNF12, ZNRF1, TGM4, TESMIN, EZR, PKMYT1, PCED1A, SCIMP, TRA2B, EGLN3, SDR42E1, DIPK1B, HIRA, GABRP, CANX, VTCN1, ENO4, PSMD1, E2F5, ABCC6, CSTPP1, URI1, NDRG3, ASTN2, ZNF618, SACK1H, GRAMD1A, ZNF287, TCHP, STUM, GLRX, ASPH, PIGF, KCNAB1, PPHLN1, JMJD6, CCDC170, NCKAP1L, SNAP91, HHIPL1, PLEKHA8, TRIB2, PTPRK, RPAP2, MTRR, XNDC1N, TAGLN2, FAM234B, YWHAZ, TMED7-TICAM2, PACS2, SGCD, PHLDB1, BPGM, RBBP5, ELAVL1, IL3RA, PLXDC1, RUNX2, PCK2, TTC19, SLC25A38, NUDT6, CSAD, PCF11, BLTP3B, CDC42EP3, PSMG4, GUK1, HAT1, PSMG1, WWC1, CHLSN, NDUFAF2, ACP6, RNF44, PPWD1, TBC1D2, CEL, KRT7, KHNYN, MPP3, CTNNB1, ANO3, PTPRU, BCL2L11, ZNF91, TNFRSF18, MECP2, PRR15L, PPARA, SRRM3, SREK1, SIN3B, FXR1, L3HYPDH, PPP3CA, SUZ12, GSTA4, DDHD2, DNAH10, KLHL24, RNF144B, ZNF385C, MED27, SEC23IP, KCNC4, SCARA5, FBXW8, TRPS1, APPL2, ZNF469, RAET1E, AGO3, N4BP2L2, ASB14, CCZ1B, SMYD3, RALGPS1, CCDC57, UBR5, SERPINA6, SCARF2, ZBTB45, UBQLN2, HAPLN1, GSTO2, NKIRAS1, VASH1, TMEM63A, TMEM120B, THEMIS, TTLL7, DDX56, TTBK2, ZNF687, RCOR3, STK25, RBMS1, PDE3A, MCMBP, CLPTM1L, MRPS25, BACE1, CCDC85C, ZNF579, UBAP2L, PARP8, FZD8, RNF213, ANKRD17, RADIL, NOL7, OBSL1, SNORC, MBNL1, CBX3, ZNF707, CDK13, DLD, CAST, CORO6, SEC61A1, LST1, PHACTR3, RASL12, OPRD1, DPM1, CAMK4, OGT, KCTD12, PDZRN3, ELF1, ZSCAN22, TRIM38, ZNF273, SENP5, SLC25A13, ZBTB38, SKIC3, ELMOD2, TNRC18, FOXC1, BTBD7, CASP8AP2, LCLAT1, DAAM2, ADAMTS2, FOXK1, ADK, ADM5, ARPC5L, DRC9, AKAP19, MLLT1, MAGI2, MTMR1, HSPA4L, RABL6, PTCHD1, CD46, ANKRD23, PDPK1, ARHGAP32, MARCKS, ADAMTS4, ZNF696, ZNF234, SLC9C1, ERRFI1, MMP14, ICMT, C1GALT1, SRBD1, IMPDH1, NCKAP5, GRIA4, BMPR1B, CA14, SFT2D3, CDH11, LRRFIP1, SIK2, DHDDS, SERHL2, ARFGEF3, UFC1, YBX3, CDV3, FBXW11, STX4, PES1, LYNX1, HDLBP, PDE8A, MSLN, PLEKHG4B, SPIN3, ANKH, PYROXD2, EEIG1, MRPL39, MRTFB, FBXL7, CCDC137, IFI44, SBNO1, KDM4A, KDM4B, RELT, CCDC59, PHLDA2, PPP1R10, CYP2R1, RNF135, CARS2, APBB3, CCNB3, KIF26B, KHDRBS1, PTPRT, CIC, MICALL2, TFAP2B, MESP2, PRKCA, GABRR2, MGAT3, SEPTIN5, ACADSB, CD160, TGIF1, DERL1, ETS2, RUNX1, MIDN, TUFT1, CA12, PRDM10, ZNF195, ARMC8, ARPC1A, USF2, SNX29, PUS1, ST6GALNAC2, SYNGR1, XRCC5, RCN2, LYRM4, FBXL4, GAREM2, MIB2, BCR, NT5E, PLPPR4, ARFIP1, SETD7, ZNF678, C4orf33, TUBA3D, HIC1, GLS, B3GALT6, EEFSEC, ERI3, RPRD1B, ESR1, ZHX2, ATXN10, SHANK2, MPHOSPH9, HNRNPC, AIG1, KCNIP2, HECTD2, NHS, FIGNL1, SLC26A7, ARMC9, ZEB1, MAPKAPK5, ST8SIA1, FAM120A, PRRX1, PIDD1, GNG5, SLC16A2, FRMD1, NAV1, SLC24A1, IRF4, NAALAD2, RBM46, HNRNPM, BCL2L2, LTBP2, CHKA, TRAF1, TMEM258, PHYKPL, HDGFL3, PIN1, HEXIM2, SLC35G1, WDR59, KLF13, YPEL3, NDUFB3, FEZ2, PTCH1, TSPAN16, LHFPL3, SRRM1, FBXO24, WDR13, DGKI, ADD2, SNCG, MYO1D, DNMT3A, BDH1, FGFR2, NAP1L4, DLGAP4, HPN, ASAP1, GATA3, ALOX5, RUBCN, ARHGAP12, ADORA1, MAP2K3, OXNAD1, GALK1, ATP1B1, LTBP1, PTPRZ1, DTWD1, THSD7A, FAR2, SUN1, CBR4, CDC42BPB, SNRNP200, RELCH, GNPTG, PABIR3, PHC2, DLG5, ZBTB44, ADAMTSL4, BRD3, LDLRAD3, RAD9A, DNAJC17, LRRC41, SHISA3, TUBGCP2, PPARG, UBN2, KCNJ3, POGLUT1, RILPL1, ZNF324B, CAPS2, CHD9, NBPF3, NUBP1, DNM3, CDH3, TNK2, PRKAB1, TERF1, CDC42EP1, SPC25, PPP4R3A, RAB25, CNTRL, MTERF2, KLHDC2, CLK3, CEMIP2, PDLIM7, ZNF800, MYO5C, MMP23B, NOL8, ARID1A, LMF1, TMPO, SNED1, CAB39, MLPH, CENPN, SMIM30, HSBP1L1, TSPAN11, STC1, SLC25A4, TNPO1, NOPCHAP1, ARHGEF2, ANO1, GPR68, DTX4, KLHL22, VAV3, ZNF213, C2orf72, SCMH1, SPATA17, SLC44A2, CCL5, SERPINA1, ZC3H4, ADGRD2, NEK3, CDC14A, LMO3, PTMS, ZBTB4, SVIL, MCF2L, MCRIP1, IQCB1, SLC35A3, NAP1L3, ZNF302, COL7A1, BGN, ABI1, CNOT3, GCC1, CTPS2, TMEM116, ALDH3B1, KRT86, FCHO2, FNDC3B, FOSB, HOXA3, ADIRF, ATPAF2, TBC1D1, MROH1, ID4, CPNE2, INHA, GPR155, UTRN, DNAH14, GDPD1, RMND1, ADCY3, RNF40, FOXO1, PAX5, UBE2Q2, LRP5, RNASEH2B, ACLY, PPP2R2A, MOSMO, RIPK1, VPS51, GCHFR, NUAK1, FZD1, VPS26C, HVCN1, UBE2E2, SMUG1, SOCS5, PKP4, NOXA1, PCBD2, CPT1A, PRKN, CCDC30, SGSM1, C3orf70, GRM7, LGI4, ITGB5, MAP2K2, SAMD12, LRIG1, SEC61A2, CAPN8, PGS1, DZIP1, HGSNAT, RGCC, ATP2C1, CTXN1, PIP5K1C, KATNB1, PRIM2, MTX1, FLAD1, ANKRD11, STAC2, RABGAP1L, IGFBP5, FZD10, BMPR2, DOCK6, MUC4, KIDINS220, RANGAP1, GALNS, RIC8B, FBXO7, ARMCX4, RNF225, ITPR2, BZW2, DSC3, RERE, GNB1L, HNRNPH3, LDB2, HDAC5, RPP30, FBXL16, YPEL4, POLR2G, TMEM209, BOD1, S100A16, LHFPL6, SEPTIN7, ZNF850, HS3ST1, SHC4, TSHZ2, RGL4, VSTM2L, GLUL, ISLR2, ZNF274, RASA2, YBX2, RIPOR1, C2CD2L, TBC1D10B, PRR7, RMDN3, PIGL, PRPF38A, FAM222A, ELP2, USP53, PCNX4, ZCCHC2, IFNLR1, NDUFC1, PXN, CLSTN1, GGA1, GDI2, HSPA8, BAG2, GPSM1, ADAM22, ANKRD28, ZNF83, TBL1XR1, GIGYF2, SIRT5, ZNF334, GEMIN8, SLC19A2
